Gene lists read by software from the paper's tables and supplementary files (Rummagene). Names were converted to human gene symbols, whatever the organism studied; row order is not kept.

Genes (6): CCL2, CXCL13, IL5, IL6, IL6R, IL7
Column: Data_Sheet_1.docx-0-Unnamed_0; Data_Sheet_1.docx-1-Unnamed_0
Caption: **Table S2**  Click here for additional data file

Genes (7): CCL2, CXCL13, IL5, IL6, IL6R, IL7, TNF
Column: fimmu-11-00004.nxml--ρ_P; fimmu-11-00004.nxml--Unnamed_0
Caption: as the candidates of early-onset SG group, and carried out the same correlation analysis (**Table 4**)  Correlation of cytokines with age, IOP, C/D, or corneal diameter in early-onset SG groupIL-12p40MIP-1bMIP-1dIL-7IL-6RBLCMIP-1aIL-6TNF-aIL-5MCP-1

Paper: PMC7008723
